Gene lists read by software from the paper's tables and supplementary files (Rummagene). Names were converted to human gene symbols, whatever the organism studied; row order is not kept.

Genes (10): ADM2, CNBP, DMPK, PI3, SAT1, SAT2, SERPINA1, SERPINA4, SERPINB1, ST3GAL4
Column: 12909_2025_8504_MOESM3_ESM.docx-2-Item_code

Paper: PMC12870167
